Paper: PMC4653033
Source: Rummagene, which extracts columns of genes from supplementary tables. Genes are given as human symbols even where the study used another organism, and not in the table's order.

Column: oncotarget-06-20661.nxml--Gene
Caption: according to the GBC patients' preoperative laboratory and pathologic parameters. As shown in Table **3**  Correlation analysis between DEGs up-expressed in GBC with clinical characteristicsOLFM4BIRC5TK1MMP9TNNT1PI3CLIC3
Genes (7): BIRC5, OLFM4, PI3, TK1, CLIC3, TNNT1, MMP9
